Paper: PMC12214884
Source: Rummagene, which extracts columns of genes from supplementary tables. Genes are given as human symbols even where the study used another organism, and not in the table's order.

Column: cir-24-0127_supplementary_table_s2_suppst2.xlsx-IPA-TCR-Table_S2E_List_of_TCR_signaling_related_proteins_for_Volcano_Plot_represented_in_Fig_S4
Genes (43): NFKB2, ICAM1, NFKB1, LCK, RAC1, FYN, MAPK1, FYB1, CD8B, B2M, CD3E, PTPN6, RAP1A, ZAP70, NRAS, ITGB2, GRAP2, ITGB1, PTK2B, CD247, SKAP1, PTPRC, MAP2K1, LAT, REL, CD8A, VAV1, CTLA4, PPP3CB, RELA, RRAS2, ITGAL, CD3D, GRB2, AKT1, PDK1, CBL, ELP1, ITK, CSK, IFNG, LCP2, RAP1B

Column: cir-24-0127_supplementary_table_s3_suppst3.xlsx-Comparison_Upstream_regulators-Unnamed_4
Genes (165): HVCN1, MYC, ZC3H10, OSMR, GPX1, SIGLEC8, NLRC5, GNAI2, PIK3CG, ERCC1, IL5, CHEK1, CD2, EIF4G2, TCF3, PAG1, CD300LF, NEDD8, TRB, EPHX2, HSPA5, APOE, TGFBR1, NR4A1, ZBTB10, ARID1A, RAC2, FZD7, TLN1, IFNG, JARID2, TOX, FAS, PDPN, HDAC8, COMMD1, TCIRG1, TNFRSF10A, HAVCR2, PTPMT1, MAPK1, CD44, POU5F1, BHLHE40, PPARGC1B, KLF6, ERAP1, XPO1, EIF4EBP1, DYNC2LI1, TPPP2, MDM4, LDB1, PPARD, EPAS1, FRK, RORC, PPM1D, MMP11, CREB3L2, SENP3, RYR1, B2M, CCNT2, LYN, RUNX3, CD38, SPHK1, TP73, TSG101, E4F1, MNT, RHOB, NR2E1, STAT3, SP1, TIMP1, IL33, SPI1, UCHL3, SMARCA5, NCOR1, KIF3B, PPARA, SOCS1, APC, HDAC2, TXNIP, SGMS2, PKNOX1, UBE3A, TGFBR2, NBN, ATXN1, OXSR1, PDE4B, NPC1, EIF4EBP2, CITED2, FAM3B, LAMTOR2, CD226, HIF1A, STAT5A, IRF3, RHOA, SAT1, PPARGC1A, RAB27A, FOXO3, ARNT, PDK1, PIM3, STIL, IL4, PIKFYVE, RUNX1, NOD2, TEAD4, NR1H3, FERMT3, MDM2, TP63, PBX1, TGFB1, HDAC1, FGFR4, STK11, PLIN1, STAT6, SMAD4, HTT, PF4, IKZF2, IL10RA, HUWE1, PRKCQ, STIP1, CHADL, CAMK4, RIPK2, PTPN6, FGD3, HDAC7, ATG7, RPTOR, IL6ST, IKBKB, GATA1, TCF4, ACOX1, SFMBT1, PRKAA2, POU2AF1, DYSF, IL2, HSPA9, MAFB, TFEB, FOXP3, SKP2, GATA4, GPBAR1, SOX15, TSC2
